Paper: PMC7069952
Source: Rummagene, which extracts columns of genes from supplementary tables. Genes are given as human symbols even where the study used another organism, and not in the table's order.

Column: 41419_2020_2383_MOESM3_ESM.docx-0-Target_Genes; 41419_2020_2383_MOESM1_ESM.docx-0-Target_Genes
Caption: normalized to HPRT. A list of the qPCR primers used is provided in Table **S1**  Supplemental Table
Genes (24): NOTCH3, HEY1, GAPDH, POU5F1, DLL3, NANOG, HPRT1, PSEN2, CDKN1A, NOTCH2, OLIG2, NOTCH4, JAG2, PSEN1, HES1, JAK2, DLL4, NOTCH1, HES5, SOX1, JAG1, DLL1, HEY2, ADAM10
